Paper: PMC9887061
Gene lists read by software from the paper's tables and supplementary files (Rummagene). Names were converted to human gene symbols, whatever the organism studied; row order is not kept.

Column: 42003_2023_4521_MOESM3_ESM.xlsx-Figure_2-Unnamed_43
Caption: Raw data of RNA-seq of patient HCC infiltrating CD8+ T cells treated with Huh7RIN**1**  Supplementary Data 1
Genes (96): AHR, B3GAT1, BATF, BTLA, CCR1, CCR10, CCR3, CCR4, CCR5, CCR6, CCR7, CCR8, CD101, CD160, CD2, CD200, CD24, CD27, CD28, CD34, CD38, CD4, CD40, CD40LG, CD44, CD5, CD6, CD69, CD7, CD80, CD84, CD8A, CD96, CR1, CTLA4, CXCR3, CXCR4, CXCR5, CXCR6, ENTPD1, FASLG, GATA3, HAVCR1, HAVCR2, ICOS, IFNGR1, IL10, IL12RB1, IL18R1, IL1R1, IL1R2, IL21R, IL23R, IL25, IL2RB, IL33R, IL6R, IL7R, IL9, IRF4, ITGAE, ITGAV, ITGB3, KIT, KLRB1, KLRC1, KLRD1, KLRG1, LAG3, MME, NCAM1, NRP1, NT5E, PDCD1, PECAM1, PLAUR, PRDM1, PTGDR2, PTPRC, RORC, SCART1, SELL, SELP, SLAMF1, SPN, STAT6, TGFB1, THY1, TIGIT, TNFRSF18, TNFRSF4, TNFRSF8, TNFRSF9, TNFSF11, VANGL2, ZBTB16

Column: 42003_2023_4521_MOESM3_ESM.xlsx-Figure_7-Figure_7m
Caption: Raw data of RNA-seq of patient HCC infiltrating CD8+ T cells treated with Huh7RIN**1**  Supplementary Data 1
Genes (5): HIF1A, HK2, MYC, PKM, SLC2A1
